Paper: PMC7511662
Source: Rummagene, which extracts columns of genes from supplementary tables. Genes are given as human symbols even where the study used another organism, and not in the table's order.

Column: fimmu-11-02131.nxml--Gene_name
Caption: list exhibited similar patterns of epigenetic and transcriptional alterations in the two HIV-infected samples (**Table 2**)  Candidate genes related to apoptosis for future researchLEF1CDKN2AHIPK2GATA3SMAD3APPLGALS3MGMTRYR2NLRP3TRAF1TNFTBX3CPT1APDX1NTRK2
Genes (6): CPT1A, GATA3, LEF1, NTRK2, PDX1, TBX3

Column: fimmu-11-02131.nxml--Gene
Genes (16): APP, CDKN2A, CPT1A, GATA3, HIPK2, LEF1, LGALS3, MGMT, NLRP3, NTRK2, PDX1, RYR2, SMAD3, TBX3, TNF, TRAF1
